Paper: PMC7198687
Source: Rummagene, which extracts columns of genes from supplementary tables. Genes are given as human symbols even where the study used another organism, and not in the table's order.

Column: 12250_2019_Article_170.nxml--Gene_symbol
Caption: We also detected mRNA expression levels of A549 cells after H3N**2**  The top 20 differentially expressed mRNA in H3N2-infected cellsEGFRAKR1C3ACTN4PDXKDDX3XNCOR2VPS13CSYNE2NFICCD109SCRN1ITGAVALDOACANXPCDH9ADD2APPCITPMEPA1RPL4
Genes (20): ACTN4 ADD2 AKR1C3 ALDOA APP CANX CD109 CIT DDX3X EGFR ITGAV NCOR2 NFIC PCDH9 PDXK PMEPA1 RPL4 SCRN1 SYNE2 VPS13C
